Source: Rummagene, which extracts columns of genes from supplementary tables. Genes are given as human symbols even where the study used another organism, and not in the table's order.

Genes (52): AK5, APBA1, CAMKV, CELF2, QRICH1, KANSL1, ARL17A, CSPG5, HCN1, SEMA6D, KCNH1, RAPGEF2, BSN, TRANK1, NEUROD2, NRXN1, LRRN2, BTRC, ELAVL2, BCL11A, FOXP1, ADGRB3, USP33, RGS17, CALN1, RIN1, B4GALT2, PPM1L, TET2, SLITRK1, PSD, C3orf62, DCC, CADM2, KDM4A, DGKI, OGA, CRHR1, FOXP2, CAMK1D, FOXO6, AKT3, NSF, NFIA, CSMD1, STH, PLCL2, MDM4, MAPT, RERE, PHF21A, ADD1
Column: 41467_2018_5510_MOESM10_ESM.xlsx-Sheet1-Unnamed_3
Caption: 10−5 and SZ (PSZ < 0.05) using DEPICT (Supplementary Note 4 and Supplementary Data 5–**7**)  Supplementary Data 8

Genes (53): AK5, C3orf62, CSMD1, CELF2, CADM2, BSN, ELAVL2, OGA, BCL11A, FOXP1, B4GALT2, AKT3, RGS17, MAPT, KCNH1, FOXO6, RERE, PSD, STH, CSPG5, BTRC, NSF, APBA1, MDM4, DGKI, SEMA6D, ADD1, TET2, KANSL1, HCN1, PPM1L, NFIA, LRRN2, RIN1, PLCL2, TRANK1, USP33, CRHR1, QRICH1, RASL10B, NEUROD2, NRXN1, FOXP2, DCC, KDM4A, SLITRK1, CAMK1D, PHF21A, RAPGEF2, CALN1, ARL17A, CAMKV, ADGRB3
Column: 41467_2018_5510_MOESM10_ESM.xlsx-Sheet1-Unnamed_4
Caption: 10−5 and SZ (PSZ < 0.05) using DEPICT (Supplementary Note 4 and Supplementary Data 5–**7**)  Supplementary Data 8

Paper: PMC6079028
